Source: Rummagene, which extracts columns of genes from supplementary tables. Genes are given as human symbols even where the study used another organism, and not in the table's order.

Genes (16): SYNGAP1, DYRK1A, ASXL3, KMT5B, GRIN2B, SHANK3, SCN2A, ANK2, CHD8, PTEN, POGZ, ARID1B, ADNP, ASH1L, TBR1, SETD5
Column: fneur-06-00107.nxml--Abbreviation
Caption: of each of the above five candidate genes with ASD is summarized in Table **3**  Summary of evidence for potential ASD-specific methylation biomarkersOXTRGAD1EN2RELNMECP2

Genes (5): OXTR, RELN, MECP2, EN2, GAD1
Column: fneur-06-00107.nxml--Gene
Caption: of each of the above five candidate genes with ASD is summarized in Table **3**  Summary of evidence for potential ASD-specific methylation biomarkersOXTRGAD1EN2RELNMECP2

Paper: PMC4443738
